Paper: PMC10895848
Source: Rummagene, which extracts columns of genes from supplementary tables. Genes are given as human symbols even where the study used another organism, and not in the table's order.

Column: 13578_2024_1204_MOESM2_ESM.xlsx-Cross_tissue-Ileum
Genes (71): RNASET2 CIMIP2A ERV3-1 DYNLT5 PGAP3 LDLR SLC22A5 ATG16L1 STPG3 CSF2 KCNJ10 HLA-DOB GPX1 GSDMA FLRT1 MICB TUFM SMIM19 MUC1 UBLCP1 AMT RIT1 PDGFB RBM6 LEAP2 IHO1 THBS3 SEC16A SKIC2 APOBR LTBP3 ERAP2 ADO CNEP1R1 CARD6 TIGD1 MTMR3 HES4 NAAA PTGER4 RFT1 APEH LRRC32 OSER1 IL23R GSDMB DOCK7 SHROOM1 RAPGEF6 MFN1 PDXK CUL2 SSNA1 CD84 SLAMF7 PDLIM4 CEP43 SULT1A1 P4HA2 HEATR3 CDC42SE2 DHX16 TMEM203 CAMKV SGF29 IER3 UQCRC1 UBA7 SNX20 BRD7 FUT2

Column: 13578_2024_1204_MOESM2_ESM.xlsx-Cross_tissue-Colon
Genes (87): BRD7 MUC1 UBA7 HLA-C PNMT CDC6 C4A PXT1 UGT1A3 MROH2B NEU3 ADCY7 DCTPP1 TEC ADO FLRT3 ARL3 OSER1 TOP6BL RBM6 IL23R GSDMA ASH1L ADCY3 MICB CNNM1 CCDC71 SYNGR1 FUT2 SHISA5 CDKAL1 NPAT LDLR PRKAA1 PDLIM4 ERAP2 CHSY3 C7 TUFM SLCO2B1 SLC22A4 HEBP1 C11orf65 EIF3C TMEM203 MED1 SEZ6L2 SEC24C SULT1A2 SULT1A1 PGAP3 ANXA7 WDR31 NPIPB7 CYLD ATF6B ATG16L1 SBK1 PSMB9 ITGAV LTBR THBS3 LAT PRKAR2A NPIPB9 SIGLEC14 SETD1A SGIP1 BCL2L15 CD14 RIT1 GIGYF2 BLTP1 ENTR1 NFATC2IP RNASET2 SGF29 RCE1 SLC22A5 ERV3-1 ASPHD1 ZNF713 NICN1 GSDMB CEP43 ADAMTS4 TNFSF8

Column: 13578_2024_1204_MOESM2_ESM.xlsx-Cross_tissue-whole_blood
Genes (134): SIGLEC14 ACSL6 MARK3 NOD2 PLCL1 TMED1 ADAM15 CRELD2 CARD9 ORMDL3 SLCO2B1 NCKIPSD SMAD3 STMN3 LNPEP STIM2 ZNF713 EIF3C RPS6KA2 BLTP3A MED24 TNFSF8 DR1 ASPRV1 PGGT1B TNFSF15 CEP43 SPNS1 POU5F1 CAMK1D ABCC2 ERAP2 RPL9 PRRC2A FKBPL DCTPP1 STARD3 UBE2L3 HEBP1 MUC1 FADS2 CENPO ZBTB12 GPR35 UBA7 PDGFB KSR1 HLA-DOB RPS6KB1 MYRFL NUDT7 XRRA1 SGF29 RNASET2 SP140 IPMK THBS3 SKIC2 TUFM SNX20 LDLR NAAA WDR6 LIME1 EML2 P4HTM HEATR3 TMEM89 SMIM19 NEU3 SULT1A1 IL12RB2 ADCY7 STAT5B SYT11 RAVER1 VAMP3 PBX2 ADO SNAPC4 SDCCAG8 ZBTB38 RAB3IP P4HA2 LIMA1 ATG16L1 POLR2E IFT56 CDC42SE2 RBM6 SLC22A5 POLD3 SULT1A2 APOBEC3A MICB IL18RAP BEGAIN SEC16A RASGRP1 CPEB4 SLC22A1 DNASE1L2 TMEM258 PGPEP1 USP19 MST1 TTC33 ETS2 NDFIP1 DDAH2 IL4 C4A PARK7 GBA1 IL27 BATF3 SLC35D1 ENTR1 GSDMB CREM DOCK7 GPR25 BRD7 HLA-DOA RFT1 ICAM3 SLFN5 SLC20A2 NTN5 ICOSLG CISD1 LY6G5B LSM14A UTP6

Column: 13578_2024_1204_MOESM2_ESM.xlsx-Cross_tissue-blood_immune_cell
Genes (28): ACP4 ATL2 SNX20 NOD2 NDFIP1 ZFP36L2 TCF19 PTGER4 ATG16L1 LACC1 RAP1A ICOSLG EPHA1 ZGLP1 TNFSF8 SP140 ERV3-1 ZNF713 TTC33 MICB UBE2L3 NPIPB9 ARFRP1 CISD1 TNFSF15 SLC22A5 INPP5E BRD7

Column: 13578_2024_1204_MOESM2_ESM.xlsx-Blood_immune_cells-CD14_Monocytes
Genes (13): SNX20 BRD10 LACC1 TNFSF15 STMN3 NOD2 BRD7 ICOSLG ZFP36L2 TCF19 CISD1 ZGLP1 TTC33

Column: 13578_2024_1204_MOESM2_ESM.xlsx-Blood_immune_cells-CD16_Neutrophils
Genes (11): UBE2L3 NOD2 PTGER4 SNX20 ARFRP1 SP140 ATG16L1 BRD7 NDFIP1 TNFSF8 ZGLP1

Column: 13578_2024_1204_MOESM2_ESM.xlsx-Blood_immune_cells-Naïve_T_cell
Genes (8): SLC22A5 SNX20 ATG16L1 ACP4 INPP5E CISD1 EPHA1 NOD2

Column: 13578_2024_1204_MOESM2_ESM.xlsx-Colon-Colon_Sigmoid
Genes (20): ARL3 DCTPP1 PRKAR2A SLCO2B1 MROH2B NEU3 CDC6 CCDC71 CEP43 HEBP1 ERAP2 MICB PGAP3 PNMT CYLD ZNF713 SHISA5 ATG16L1 CNNM1 BRD7

Column: 13578_2024_1204_MOESM2_ESM.xlsx-Colon-Colon_Transverse
Genes (58): IL23R CHSY3 PGAP3 SIGLEC14 TMEM203 ERAP2 LDLR ATF6B OSER1 ARL3 TEC RCE1 FUT2 ZNG1A ADO C11orf65 ANXA7 UBA7 NEU3 NPAT RNASET2 SETD1A ASPHD1 CCDC71 BLTP1 FDX2 SEPTIN8 SLC22A5 ADCY7 TOP6BL ENTR1 HLA-C SMIM19 PXT1 CD14 P4HA2 SEZ6L2 LAT SULT1A1 CDKAL1 SLCO2B1 INAVA DCTPP1 ATP6V0A1 RBM6 MICB PRKAA1 FDPS FLRT3 GIGYF2 CYLD GSDMB GSDMA C4A ADAMTS4 TNFSF8 SGF29 EFNA3

Column: 13578_2024_1204_MOESM2_ESM.xlsx-Colon-Colon_ascending
Genes (34): ADCY3 RBM6 TEC HLA-DQB2 FLRT3 SLC22A5 TRIM40 LACC1 UBA7 SLC22A4 ZFP57 LTBR BLTP1 SLC35D1 RGS14 ENTR1 GSDMB MUC1 NKD1 THBS3 RNASET2 EIF3C GSDMA PDE4B ERAP2 GALC HLA-A IL23R TUFM FUT2 NFATC2IP C4A MICA HLA-C

Column: 13578_2024_1204_MOESM2_ESM.xlsx-Colon-Colon_descending
Genes (36): MICB FBXL20 PSMB9 FUT2 C4B LTBR ERAP2 GSDMA GSDMB P4HA2 HORMAD1 FLRT3 C4A UBD TUFM ITSN1 PGAP3 RIT1 DEMA1 PDLIM4 ENTR1 ATP6V0A1 GPX4 NRBP1 LEAP2 EFR3B HYAL1 HLA-C UBA7 MICA NFATC2IP HLA-DQA1 VPS52 SLC22A5 RBM6 SBK1

Column: 13578_2024_1204_MOESM3_ESM.xlsx-Immune_cell_MF-geneID
Genes (11): CISD1 PTGER4 NDFIP1 ZFP36L2 BRD7 UBE2L3 EPHA1 NOD2 SLC22A5 INPP5E LACC1
